Paper: PMC12239423
Source: Rummagene, which extracts columns of genes from supplementary tables. Genes are given as human symbols even where the study used another organism, and not in the table's order.

Column: 13023_2025_Article_3871.nxml-Table_3-Gene; 13023_2025_Article_3871.nxml-Table_4-Gene
Genes (6): ADAMTS8 CAPN1 ETFDH MYO19 PHLPP2 SURF1

Column: 13023_2025_3871_MOESM1_ESM.xlsx-Additional_file_1-Additional_file_1_The_panel_includes_181_genes_after_excluding_duplicates_with_130_from_OMIM_and_79_from_PanelApp
Genes (78): ACADVL ACTA1 ACTC1 ACTN2 AGL ALPK3 ANKRD1 ATAD3A ATP5F1E BRAF CACNA1C CALR3 CASQ2 CAV3 COA5 CORIN CRYAB CSRP3 DES FHL1 FHOD3 FLNC FOXRED1 FXN GAA GLA GLB1 GUSB GYG1 HRAS JPH2 KCNQ1 KLF10 KLHL24 LAMP2 LDB3 LMNA LZTR1 MAP2K1 MAP2K2 MRPL3 MYBPC3 MYH6 MYH7 MYL2 MYL3 MYLK2 MYO6 MYOM1 MYOZ2 MYPN NEXN NRAS PDLIM3 PLN PRKAG2 PTPN11 RAF1 RPS6KB1 SCO2 SHOC2 SLC25A3 SLC25A4 SOS1 SVIL TBX20 TCAP TMEM70 TNNC1 TNNI3 TNNT2 TPM1 TRIM63 TSFM TTN TTR TULP3 VCL
